Paper: PMC2709263
Gene lists read by software from the paper's tables and supplementary files (Rummagene). Names were converted to human gene symbols, whatever the organism studied; row order is not kept.

Column: 1471-2164-10-S1-S2.nxml--Unnamed_0; 1471-2164-10-S1-S2.nxml--Regulator
Caption: The average time lag and regulatory effect of each pair is summarized in Table **3**  The regulatory relationships between genes in yeast cell cycle networkSWI4FKH2NDD1SWI5MCM1SWI6ACE2FKH1.
Genes (5): SRF SWI5 ACE2 FOXO1 FOXG1
